Paper: PMC5278262
Source: Rummagene, which extracts columns of genes from supplementary tables. Genes are given as human symbols even where the study used another organism, and not in the table's order.

Column: fphar-07-00398.nxml--Target_gene
Caption: were associated with cytoskeleton formation, cellular movement and morphology (Figure 4 and Tables 4, **5**)  Cell migration-associated genes deregulated in HepG2 cells after treatment with GGLHBEGFTGFBR1TGFBR2RAC1MAP3K7PIM1RGS4MYCPFN1CDH11CSPG4PKD1AKT3BMPR2PRKCIPTP4A2ADAM15MYH10STK11NME1YBX1ARL3AURKABECN1CITNUSAP1RHOATM4SF1TTC19FOXP1DEKGDF15CCL20C1QBPPGFBAGARF6ARHGEF10ARHGEF3GNB1GSNNCK1PTPN11GOLPH3HMGA1LETM1PRDX3SEC23IPMT1FKLF2PIKFYVELZTS2BST2BHLHE40TMEM123ABL1EP300CTSZPRDX1GPR18GPR182MMP10SMARCA4KPNA2NTM1CTTNCSE1LRTN4LGALS3TYMS
Genes (5): CD86, RPS13, STK11, SYN1, ZNF365

Column: fphar-07-00398.nxml--No
Genes (5): BAG6, C6orf47, CLIC1, GPANK1, PRB3

Column: fphar-07-00398.nxml--GGL
Genes (19): ADGRG6, CCT3, CD86, CTTNBP2, DNAJC7, FHL1, GLDC, GOLPH3, GSN, HNRNPM, MYH8, PRDX4, RBM4, SEC61G, STK11, SYN1, TMCO1, UTF1, ZNF365

Column: fphar-07-00398.nxml--NPF
Genes (19): AKT3, CD86, CLDN5, CYP4X1, DKKL1, DNAJC16, FHL1, GPR179, NLRP1, NXN, PDZRN3, PLPP4, POT1, RCSD1, SMG7, SPO11, SYN1, VENTX, ZNF365

Column: fphar-07-00398.nxml--Unnamed_5
Genes (19): ARL3, ATP5IF1, DENND2A, DNAH2, EEF1G, GBP4, HDAC7, HLA-G, LSM7, MAL, MAPK8IP2, NAB2, NDUFA8, NME2, NOX1, PCDH1, PELI2, RPS15, TALDO1

Column: fphar-07-00398.nxml--Gene
Genes (68): ABL1, ACKR5, ADAM15, AKT3, ARF6, ARHGEF10, ARHGEF3, ARL3, AURKA, BECN1, BHLHE40, BMPR2, BST2, C1QBP, CCL20, CDH11, CIT, CSE1L, CSPG4, CTSZ, CTTN, DEK, EP300, FOXP1, GDF15, GNB1, GOLPH3, GPR18, GSN, HBEGF, HMGA1, KLF2, KPNA2, LETM1, LGALS3, LZTS2, MAP3K7, MMP10, MT1F, MYC, MYH10, NCK1, NME1, NUSAP1, PFN1, PGF, PIKFYVE, PIM1, PKD1, PRDX1, PRDX3, PRKCI, PTP4A2, PTPN11, RAC1, RGS4, RHOA, RTN4, SEC23IP, SMARCA4, STK11, TGFBR1, TGFBR2, TM4SF1, TMEM123, TTC19, TYMS, YBX1
